Paper: PMC8933690 (part 1 of 2)
Gene lists read by software from the paper's tables and supplementary files (Rummagene). Names were converted to human gene symbols, whatever the organism studied; row order is not kept.

Column: mmc4.xlsx-rno-miR-133a-3p-Ortholog_of_target_gene
Caption: Multimedia component 4
Genes (541): DSTYK ZNF385A TGOLN2 MPPED1 EIF3J PIK3C2A TJP2 FOXL2 SEC61B ESYT1 RFFL P2RX4 PPP6R3 MIER3 FGFR1 TNRC6B ELFN1 MEIS1 SGMS2 PPM1H UNC80 GIGYF1 PRDM16 TRAF3 EGFR AFAP1 GAB2 KCNA6 ZBTB10 MYRF ACVR2B MED12L PITPNM3 MAFG CCN2 ANKRD28 PFN2 FAF2 KCTD20 SIX5 GFER PSEN1 RUNX1T1 PCSK6 ARL3 LIN7C NCKAP5L HOXD1 SEMA4G CACNA1B ARFIP2 CACUL1 E2F7 PTBP1 TMEM200B PURB LIN7A DLG2 SDC2 SNX30 ZNF436 TENT5A KMT2C PTPRD PDE7A STXBP6 MAN1A2 TET3 MMGT1 SLC4A8 RIC1 ADCYAP1 PTBP2 SMARCD1 SYT2 FGF12 TEAD1 TXLNA TAFA5 TYRO3 SH3GL2 ARHGAP24 CASC3 DNAJC3 ELAVL1 GDNF NFIB UCK2 POU4F1 DUSP1 POU6F2 SOBP KCNJ12 DDX3Y PTPN22 RAVER1 PREX1 GLRA2 CDK13 TBPL1 ZHX1 C1QL1 VPS54 RBPJ ANKRD44 CELF6 USH1G ARHGAP12 DLX3 ELP5 CMTM6 FHIP2A MRTFB GDF11 MTCL2 ZNRF3 EYA1 DPYSL4 TLCD3A WIPF2 GXYLT1 SYAP1 PGM2 TPM3 FAM199X ZC3H14 NAGS SLC39A1 KIF21A SEC61A1 BHLHE41 ACTN4 DIAPH2 QKI EFNA4 PTBP3 CSTF2 UBE2Q2 LHFPL6 CHD2 TENM1 XPO4 ADCY5 XPO1 BICC1 CPLX2 GPM6A NNAT MEIS2 HOXA9 TOB2 NMT1 ESRRG COL25A1 TBL1X SLC25A39 SOX4 SNRK WDR45 AFTPH YES1 BBOF1 EMP2 SPTLC2 NKD1 FOSL2 SIRT1 MFSD6 TRIM55 RWDD2A FSCN1 NPTXR MCL1 SRPK1 BCORL1 PAN3 UBFD1 SF3B4 SGK1 COL1A1 GRM5 NUP160 FBXO30 SLC52A2 STX5 PER1 MSN GALNT16 OTUD7B EPHB4 SPTSSA STARD13 VAT1L TMEM87B B3GNT9 ARHGDIA PPP2CA SLC4A1 RBM23 NCAM2 CNNM2 ZBTB38 NDRG1 GPR173 NUP153 PRRT2 IP6K1 DCUN1D4 TAGLN2 UNK TGFB2 CEP85L THRAP3 EPHA7 MECOM SFXN5 DDX19B ADAMTS5 EYA4 MLXIP SERTAD4 MAML3 ZNF740 SLC6A1 FOXP4 SP3 ST8SIA3 KPNA6 RAPH1 SUPT16H MECP2 AP2M1 FGF1 PRDM1 ADGRL1 FARP1 RAP2C OPCML DAPK2 FBXW11 GBA2 SPRY4 DMXL1 CLTA TIMM17A CRTAM NUS1 LAMB3 TMEM33 ZBTB14 MMP15 RBMX LYPD6 ZHX3 EEF1A1 PCDH17 NTNG1 BCL2L2 CDK8 GABPB2 ATRX TFG SLC33A1 SLC50A1 WTAP AIF1L PTPRZ1 ENC1 VAMP2 SCOC SCN2B ZBTB35 VTI1B CRK TFAP2D CYRIA SLC7A8 DNAAF9 USP6 CREB5 CRLF3 KLHL5 HMGXB3 UNC13A RBMS1 CMPK1 KLHL11 VAPB B3GNT2 RARB ELF2 MRC2 ATP6V0D1 FBN2 SLC25A37 PML SFXN2 KIRREL1 VPS13B GABARAPL1 GABBR2 PITPNM2 NRIP3 IMPG1 KCND3 PPFIA2 SUMO1 ADCY6 MYH9 SYT1 COL8A1 PPP1R9B DBNL FOXC1 ARPC5 UBE2Q1 PEAK1 DCBLD1 LZTS3 TRHDE FOXP1 PTPN3 HIVEP2 SGSM1 PDIK1L EIF4A1 TSPAN18 PPP2R2D ZNF354B ARX PLEKHG3 CDK5R1 ZBTB16 MAEA NFIA PIP4K2B CERS2 SCN1A FAM117B C12orf43 FAM13A BCL2L1 MRGBP SEPHS2 LTBP1 FOXP2 JAZF1 SP1 SMARCA2 ZNF710 CYLD VAMP3 PTPRK TNIK NWD2 SV2A ACTR1A FOXK2 CCNT1 FLVCR1 WASF2 GARNL3 IQGAP2 ARHGAP39 DCP1A PWWP2B PPFIA3 IDH1 TTYH3 TPD52 ID4 ALDH5A1 DLGAP3 TOR2A PAX7 RB1CC1 CELF1 SMUG1 POLH SLC6A6 DDX3X TTPAL RPL17-C18orf32 KNDC1 CSNK1G3 TCF7 ASH1L ZBTB4 LZTS2 EXD2 SOCS2 RTN4RL1 NELL2 TRAM2 NFAT5 RIMS1 GDI2 TENT4B ATP6AP2 CHD3 TMEM167A SRSF10 ZNF322 RAB30 YPEL2 OTUD4 NHSL3 VIRMA ANKRD12 UBXN7 ANK2 SESN1 SLC30A3 ZBTB20 LIN28B SIMC1 LRRC7 USP32 NR6A1 BTBD10 RIDA SRGAP3 HS3ST5 PLEKHA8 UBE2Z PPFIA1 DOT1L SGTB CKAP4 UNKL TASOR KIAA0232 SPACA9 TNFRSF10B PHTF2 GCH1 DNAJB1 LASP1 PTMA SLC27A4 STIMATE KLF7 RCE1 PLXNA3 FBXL19 YIPF4 SHF SF3B1 SLC7A2 SGPP1 BTBD3 RHOA PTH1R RGL1 CDIP1 FST MLLT3 PPP2R5E ZNF217 FBXL2 WIPI2 HHIP HIC2 CD47 CAMK1D TMOD3 ZC3H11A CDYL2 PDK3 PRKCB IRAG1 UBA2 BAZ2A MID2 PITPNC1 TPM4 ITPRIPL2 AAK1 SLC25A36 ARRB1 WNT4 SHISA5 LETMD1 LHX5 FTL LANCL2 PRELID3B CCDC117 SLC2A3 LHX9 CAPN5 CNTNAP1 MAML1 CMTM4 HS2ST1 NELFA GRIA2 ABCC1 MIGA1 CGGBP1 ANKRD52 ZNF362 FOXN1 BNIP3L GRID2 HLF ERMP1 MRFAP1 SORBS3 PFKFB3 ATP2A2 ELMO1 CALM1 NCAN FBN1 AKAP9 LEPROTL1 MTMR4 CEP128 ZNF395 RAB5C FOXG1 AK2 MARF1 SLC41A1 CTBP2 SLC30A7 LDLRAP1 CAPN15 SLC8A2 SACM1L HAPLN1 PRAF2 DYNC1LI2 MAP4 DOLPP1 MTCL3 SYNPO2L TGFBR1 GRM7 SESN3

Column: mmc4.xlsx-rno-miR-208a-3p-Ortholog_of_target_gene
Caption: Multimedia component 4
Genes (86): NOCT CDH2 CDC6 DDX3X LRRC8A EIF4A2 NRIP1 PTPN4 DERL2 FOXP2 SOS2 HOXD10 UBN2 MMP16 RNF152 SCN2B SP3 RAB5C SOX5 DDX3Y DYRK2 KLF7 HNRNPA2B1 EIF4G2 ANKRD40 MEIS1 BCL11B MICOS10 ANKRD13C HOXD9 DPYSL2 SOX4 TESK2 SLC41A1 OSBPL1A SRPK2 SRCIN1 EMC7 RIMS1 EIF4E3 SYAP1 KDM7A GATA4 H2AZ1 MAPK6 ANKS1B DELE1 DGCR8 USP24 POGZ FNIP1 KLHL15 HP1BP3 VCPIP1 CDCA4 HIC2 PPP3CB SLC35A4 RANBP9 ARGLU1 EFNB1 SECISBP2L GABRA1 APC LETMD1 EEA1 AGO3 KCNN3 TSHZ2 MACROH2A1 CFL2 FOXG1 BHLHE41 DMRT2 FZD4 EIF3J ARID5B CLYBL EML4 FAT1 ZEB2 LRRTM1 CDC27 ARID2 LIN28B KPNA3

Column: mmc4.xlsx-rno-miR-434-5p-Ortholog_of_target_gene
Caption: Multimedia component 4
Genes (412): MGAT5 IER3IP1 WDCP MTA3 NUB1 TRIP11 SAMD8 LYPLA2 THBS2 SLC2A13 CSNK1A1 SERPINE2 BCL9L ELMOD3 DEPDC1B POC1B PITX1 HRH3 HSF5 METTL24 SYNPO FERRY3 UBE4B ITGB1BP1 KCNN3 CEP120 OXSR1 TRPV3 CCDC9B NMNAT3 CAMK2D MGLL PTPRT EPHX3 ATF3 GABRB1 BRF2 AAK1 BANK1 CEP72 LMAN2L RRBP1 ABTB2 SMAD4 HSD17B13 PTPMT1 ARHGAP32 USP31 EXOC6B THRAP3 SLC7A6OS PLXNC1 ERG28 PINX1 C7orf57 DRD2 FOXN3 SLC25A46 GDF11 SLC37A4 NEUROG3 MZF1 MBOAT2 HOXD13 PAPPA2 PTPRF SMIM15 PHACTR2 UBE2W MATN1 DDA1 GALNT10 RASGRP3 LZTS2 ZMYND19 KLF10 FAS CLCN3 CDC14A RPN2 CCDC13 FAM47E-STBD1 PPFIBP1 FRAT1 KLF16 FEM1B TBX20 FAM81A KCNB1 LCOR ANKS6 BAG4 VSIR PHLDA2 CHIC1 PIK3CA MED21 BAZ2A WNT8B DYRK2 CDC42BPA EIF5B UBXN11 WNK2 ZNF395 PARD6B ARID1B CST9 SNRNP25 CELF2 ESRRG DEDD GLG1 PPARA ATP2B1 SNU13 TMEM185B SIAH3 PANX2 TBC1D4 RNF149 IL17RA ENTREP2 ABRAXAS2 RECK PROSER1 TCF7L2 MPP7 CUEDC1 NEURL1 FADS6 S1PR3 TNFAIP3 DNMT1 HDLBP TET3 CRISPLD2 TMEM256 PDE7A PCGF3 SPTLC2 TIMP3 TMEM151B KAT7 OTUD7B MEF2A CCDC185 FBXO9 SMPD3 TBX19 PELO SORT1 SCGB1A1 BCL6 CFL2 TES EXOC1 MANF ANKRD40 PELI1 RNF217 PCDH19 M1AP HRH4 XRN1 BSDC1 BACE2 ACRBP NUDCD3 HACD1 LIFR POU2F2 CELF1 CLMN TIFAB KCNJ3 ZNF598 TMCC3 FAM220A ATP7B AMOTL1 ATXN3 PDE3A CHRNB2 AGGF1 M6PR IFT56 HSBP1 BTAF1 PEG3 DDI2 EEF1AKMT2 RCOR1 EFNA2 ANKRD9 NSL1 USP46 ETS2 MAN1A2 ANKRD44 SLC35D3 SLIT2 RTF1 TMEM64 UNC119B USP49 KCNC2 CXCL13 ALDH1A2 C1orf21 GPR180 SEC31B ACTBL2 MR1 DLL4 CSRNP3 HOXA13 TGIF2 PGAP4 GPAM ARHGAP17 LRTOMT GPATCH8 MGRN1 PTAR1 SPAST ANKAR NFIA RBL2 RCAN1 IPMK DCUN1D1 C6orf89 ASXL3 ACACA PPP1R12B HR SWAP70 EEIG2 GSAP UBE2B ANAPC13 FAM91A1 ARMC2 ACVR1 NTRK2 TENM2 MED28 SEPTIN4 LRP10 GBA1 SCN7A SMC1A MEF2C JPH3 DLST ANGPT4 TBC1D16 YIF1B SOX5 PRX DOK6 SRRD SCUBE2 CBL ENTPD1 ILRUN RAB23 CTNND1 VIL1 RAB6B NBR1 EDEM3 PTPN14 TRPS1 XPO6 ASH1L GDF10 OCIAD1 ZNF827 B3GAT2 LIF CDK5R1 ELOVL2 KLF17 LIN7A C21orf91 GRIN2B GMPPB NUDT3 CLYBL HYPK HOATZ ANP32E FHDC1 PLCE1 C1orf116 CDK16 MTTP RABL2B SENP1 RNF220 FAM171B ZNF805 BMP8A DIP2C SDK2 EIF4E3 PRKG2 ZBTB4 DLC1 ADARB1 ZNF182 CELSR2 CADM1 DCAF7 HMBOX1 C6 NTS BCAS3 LCP1 CCDC120 FOSB CYTIP FBXO48 SCRN1 ZMPSTE24 RNF115 PRDM6 DUSP18 CDH18 INO80B CCDC177 DPH2 MAGI2 CACNA1C GIT1 DPYSL2 ZNRD2 STRN SOAT2 IFRD1 ASCC2 CHD5 SOBP PALM2AKAP2 MSLN MAN1A1 ABLIM1 CTR9 ABRACL CCNC MEN1 ARSB GABPB2 FTSJ3 LINGO1 NUP93 RBPJ EGFLAM ATRNL1 RASGEF1A CEP350 RIMS1 ADAM28 CEP162 PAWR SLC25A22 C20orf202 CERS1 SFMBT1 NCKAP1 SAG GLYCTK SCNN1D CEBPB ZBTB9 HEATR6 IRS1 LDB1 KCNK3 OSTF1 ERCC4 PXDN TTC33 GATC SLC2A12 DMBX1 ALPL EPS8 AP5M1 HOXD3 DGKH NEK6 PRICKLE2 PPARGC1B FAM47E GARIN1A H2AZ2 ARMH3 TMEM203 DST TMEM216 MRPS18A CEP128 ZNF260 ZMAT3 RWDD4 YWHAZ TMC2 NPNT ZC3HAV1L

Column: mmc4.xlsx-rno-miR-133a-5p-Ortholog_of_target_gene
Caption: Multimedia component 4
Genes (2488): LMO3 IL16 UBXN10 ATG3 CAMK2N1 C5orf63 ALG9 COBL SHFL GRIN2B CEP57 PATE2 CNOT8 RCL1 CLPX SDCCAG8 NAPA PCDH20 P2RY2 NDUFB4 CMC1 RRP1B SLC8A2 ETS2 NOL12 ELL2 NKIRAS2 DDX31 SLC60A1 CLEC1A EID1 GPIHBP1 BLTP3A ITGA6 MAP1LC3B KCNJ6 KIAA0408 KDM5A TCF12 CTCF COX20 FBXO8 PARP2 OTUD3 GAS7 LCP2 PALLD GRAMD2A CGGBP1 PFKFB4 ZDHHC15 PTPN4 GOSR2 LGI4 DDX39A PPP1R12B GALNT16 DRC7 ANKRD54 UEVLD ELK3 ERN1 RNF207 MUC5B BAP1 PGBD5 PER2 PEAR1 ACAP3 ZBTB20 RTRAF CATSPERG RSBN1L HOXD11 CHRM2 RAD18 SLX4 E2F2 KDM6B ZNF451 GPR26 IL6R RAB11FIP4 VASN SND1 CSRNP3 MAVS ZBTB37 GLIS2 CLIP4 APOBR LRRC20 GMFB XCR1 IPCEF1 ANTXR2 PPP1CA AMOTL1 FOXD4L4 ANKS6 EFNA2 RUVBL1 FURIN PANK1 CHD2 MGAT3 MBD5 LTBP2 SYTL4 PPP6R3 SRGAP3 ARFGAP1 PTCHD4 LY75 DNMT3A MARVELD1 SMG6 INVS SIRT1 PIGR CCDC138 SYDE1 CLNS1A PICALM BMF NCS1 DHPS ASXL3 RHOBTB2 PLCD4 POLR3A TAT PDK1 TULP4 POU6F2 TRDMT1 STAU1 LPL DNM1 GPR15 DDB1 C6orf89 ZFP90 MME TSPAN33 UNC5CL SZT2 UNG LUC7L2 EME1 ZNF32 MICAL3 SMIM12 SNX30 PPP2R5E PABPC1L2B FYTTD1 SOX12 RFC2 TBC1D1 HK1 COX17 HOOK3 COPZ2 MIER3 TMEM201 TPK1 ZNF780A C15orf40 LONRF3 MAP1B TSHZ3 PRICKLE2 YIPF5 ATAD2B XKR4 DMRT2 ADGRA2 RAB3IL1 NKAPD1 LIPH CADM3 ZDHHC5 ACSS1 DIP2C ITGA2 CLCN2 H2AX PSME3 HS2ST1 NDRG1 TMED7 STXBP5 TIFAB FPGS SCD SSBP3 FNTB CHIT1 CLNK SLC20A2 NAB2 HSPB7 FTO PDE4D CABLES1 GTPBP1 DMGDH MAP4 CCSAP MYOZ2 SIGLEC1 ASB14 CACNG8 RNF32 FKBP15 DNAJC4 DEK ABL2 ANKRD63 PPIL6 PRKCB MCF2L SIX6 FAM78A ACVR2B TGFA GATAD2B CLIP2 TCEAL8 ST6GALNAC5 AADACL3 ALCAM ZNF286A MARCKS SYT13 ITGB6 UHMK1 ARGLU1 MRAS ZNF580 IDS SLC25A36 GJA3 SCML2 FBXO32 SNCB SLC12A6 SMARCE1 SIK2 SPTSSB ZNF672 NUDT8 C2CD2 CACTIN CYP21A2 TLNRD1 NT5E NKAIN1 CDKL1 F2R VDAC2 FMC1-LUC7L2 LDAH SLC25A32 EGR3 UBE2W CHST11 SIPA1 GNB3 NKX2-8 ADAMTS5 HSD11B1 IER2 GCC2 TNPO3 SEPSECS SPRTN GIT2 BET1 AP1G2 FBXO21 SSR1 AP1G1 ZFYVE9 DICER1 TMEM63A INHBB SCRN1 SLC25A22 LGR4 COQ5 PIDD1 HIF1AN TJP1 UBE2J1 TGIF2 BAG4 KCNT2 FAM204A RIMS2 NTN1 UBN2 TK2 PDZD9 EHF DCLK1 PTER KCTD20 GJA5 CPPED1 NAP1L1 RBM14 DTX4 UQCC3 CYRIA RND3 RNF152 RELN MKI67 FER SCAI SPN CCDC82 WDR45B MBNL3 PLXNA3 CDK8 ZFP91 GNAI2 GBX2 LPAR3 SLC16A2 MAN2A1 TMTC2 FAM241A SCN8A WDFY4 IGF2BP1 MRTFB AQR MEIS2 SBNO1 RSU1 MIER2 MOCS2 B3GALNT2 CHRFAM7A SLC5A7 WFDC9 MTF2 CLK3 SPECC1L MCTS1 IL10RA LAPTM4A RBM33 FFAR4 RALGPS1 DESI2 MTHFD2 NCAPD3 HIGD1A EVX1 SLC7A1 IFNLR1 BTAF1 RPP30 PTPN3 KANK1 TNFAIP1 ARHGAP42 SFXN3 ID4 TMEM178B SREBF1 CYB5R5 LRRC19 JDP2 FAM222B OTUB1 ST3GAL3 IPO13 MTMR6 STN1 NFKBIA LAMC2 ICAM1 SGPP1 DCTN6 ZNF784 SAMD4A TAX1BP1 RADX EYA3 SLC25A25 WNK1 PSTK LZIC TUBB6 TNFAIP8 FAM110A C12orf75 SNX33 KCNJ10 MALSU1 PPP1R27 NFYB RBM28 PLA2G1B C9orf85 CLOCK NPTX1 PDLIM5 GHDC PABPC1L TSPAN14 SLC39A7 DCP1A GLYR1 MICAL2 PITPNB UBQLN1 MYO3B PARP11 STK26 PLEKHH2 PLXDC1 PLEKHG4 RMND5B CEP68 FOXP4 MUC4 MOB1A FRMD5 ATXN7 MMP19 LTBP1 ZNF646 DCAF4 CDK5RAP3 CDON GPRIN3 ADAM23 EHD2 ANGPTL5 NEDD4 SLC45A4 CRACD POLM ZNF507 MPZL3 COQ8B NRK LRRC8A LPAR1 DCAF7 CCDC93 FGFR1OP2 TGM2 PPM1K YPEL4 GRSF1 ATP8A1 KRTAP10-1 MAPK1 CCNDBP1 DDX56 ACAP2 GAN CREB1 HYCC2 ACP6 HS1BP3 PPIE BET1L CNGA4 GSDME SPATA18 HEATR1 NDUFAF2 ARL6IP5 TIMMDC1 GPD1L SGCD ACAD11 SFMBT2 WAC HS3ST1 ZNF275 GPR18 ELOVL2 RPS6KA3 IPO9 FOXD4L5 MED29 TMEM68 PLA2G4E MYL9 ARVCF PHRF1 SH3GLB1 TPRA1 DNAJB11 FAHD2A LRRC3 PTPRD GOSR1 SDR9C7 COL12A1 BICRAL PCDH17 ARHGEF7 DOCK7 NFXL1 GRM5 PTPRN SLC10A7 SORCS1 NR1H2 RNF169 ZBTB12 ELOF1 DTL MEGF10 ZNRF1 CCDC14 OAZ2 FNBP1L INA TRMT9B TOX3 GHITM ST18 VPS26C OSTC SUMO1 DGKE GJA4 CMKLR1 TSPYL4 KIAA1549 RNPC3 PSD MDC1 SGIP1 KIF3B ARNT2 TRIM66 CCNG2 THRB FOXN4 MYOM3 VPS9D1 REEP3 C2orf68 PHF20L1 PDXDC1 LRGUK ADCY2 PTPN11 MSI2 NR5A2 SLCO2B1 CMTR1 LPGAT1 VASH1 FEM1C OSBP TBC1D20 TUSC3 NIBAN1 CLCN5 BCL9L AMER2 HBEGF MTG1 EXOC1 NDE1 SLCO3A1 NECAB3 INSR MYLK USP36 WASF3 JAZF1 MAD2L1 MINDY3 LHFPL4 HSPA4L FCRL1 ARHGEF16 DHX33 LSM3 LARGE1 SHMT1 MCU TMEM26 SH3BP4 PAPPA KLF1 LSM14A TENT5D ZDHHC8 RASGEF1B ZFP36L2 SPOPL CHST3 ATP5MF-PTCD1 DEPTOR ISCA2 BLCAP FAM219B ZNF609 AOX1 SMIM20 ELMOD3 CLSPN ATP9A ARHGEF12 KRTAP2-3 SLC29A1 GGACT NHS FIRRM PREPL FGD4 ACTL6B KLF3 SOCS5 ABCA13 UBXN7 TAOK1 CLIC4 SLC1A4 PIK3R3 RCC2 SLC25A14 RGP1 ARHGAP44 ZNF704 CCNY UCK1 SAR1B TRAM2 WHRN CXorf38 LUZP2 STARD8 SHISA7 C22orf23 BDNF GNG12 SH3KBP1 IDO2 GDAP2 EMB SLC4A8 TTLL6 IP6K2 PPP1R3G GDF6 CALML3 NT5C1A NICN1 LRATD1 TTLL9 LRMDA PPFIA3 ST8SIA2 RRP7A SLC8A1 RASGRF2 LYN ELK1 REM2 CHDH ATPAF2 ABHD13 GPATCH4 PPP1R9B UNC119B RIC1 LMNTD1 CNPPD1 LAYN FERMT2 RFX4 KMO REP15 QSOX1 HSPA4 TESMIN GABRA4 NOTCH3 ANKRD28 SLCO1A2 LBP NEUROD1 RMND5A RNF114 TRPC5 CAPN14 LHFPL5 EEF2KMT C1orf159 ELAVL1 MXD4 TRIOBP NTM CS GLTP RNF7 RGS11 KCTD21 NR6A1 NABP1 RNF181 ABCG1 XRN1 RELCH SUV39H1 SLC6A11 SLC1A1 CRLF3 DDX3X PTGR3 RPGRIP1L LGR5 YOD1 CEP128 CLN5 PLAAT5 NFIA ARF1 MERTK EPHA10 VPS52 PTGER3 FREM2 STK4 AMPH TET2 THAP11 NUMBL BMPR1B PDZD8 SETD1A RALGAPB MAML1 CNTNAP2 HS6ST3 RCN2 PEX19 TTYH3 SLC37A4 KIAA0513 SOAT2 SPTSSA TACC1 EXOC5 PGAM5 GINS2 RIPPLY3 FAM20C RPH3A RPS6KL1 GINS3 TSPAN31 NKX3-1 JMJD7-PLA2G4B SFMBT1 NSD2 PDGFRA PAX9 TCF23 TCTA EPHA7 KCNQ3 KRTAP19-5 DDX28 ASCL5 KBTBD4 PDPK1 UQCRC2 HNF1B CCND3 ATP5F1E DUSP8 TRAF5 URB1 CYTIP TSLIG3B EXOSC7 ZFAT ZFPM2 MYH9 PIP4K2C MCTP1 CDC25A DENND6B SCN7A KAT6B HR CNDP1 SPOCD1 ESS2 RUNX1 SMC6 ADO SLC1A2 INTS15 SRRD CHRNA4 CASQ2 PTK2B UBE2QL1 SHC3 CXXC4 MPP2 ANP32B MTHFR ZC3H12C PSEN1 NOL4L H3-3B CYB5R4 PHACTR2 DNAJB7 SLC6A1 FOXD4 CLSTN1 SLC35G1 SGPP2 SCP2 NR3C1 MS4A7 RIMKLA RAPGEF5 LYPD1 SFSWAP ENPP5 CAMK2A IGLON5 BMPR2 PPP2R2C POP1 RETREG2 CPEB3 HS3ST3A1 NRG2 MTF1 GLI2 DST DDI2 ZMYM4 CENPM AAK1 RTL6 CREG1 ATP11C MBTD1 APOLD1 CLMN TTLL12 VSTM4 CRP GNPDA1 MBOAT2 TENM4 SERPINA4 DUSP14 CACNA1A PDCD10 GYG1 NOD1 DENND1A ZIC2 PACSIN2 TBX19 ARHGEF40 HSPA12A FAM81A CREB5 PXMP4 TMEM255B KAT6A HIRA TLR5 IMPACT MGMT GKAP1 DPH2 NFIB VSTM5 VAPB FHIP2B KLHL24 MIPOL1 SMAP2 UBE2H RCOR3 HGH1 PDGFB TOGARAM2 NRP2 NUTF2 CA12 LAMC1 GABRD TAS1R1 GRIK3 WNK3 PANK2 CCR7 GRIA4 ARHGEF4 THSD4 PIWIL2 TCF7 TMED5 SNCAIP CCDC149 ATG10 PLXNA4 SYT11 VSTM2L MANBAL MGLL SET DSG1 PON2 GAB2 EVX2 PSD3 SP6 PLCL2 TCEAL3 MAP3K20 GPLD1 MCUB HVCN1 CHURC1 PIK3R1 PGR IPO5 NRIP3 SRGAP2 RHOB SYNGR2 PHF5A RORB MAF KCNC1 PPARGC1A PDCD1 TOM1L1 RFESD RBM38 ONECUT1 HIF3A SORCS2 METTL24 PRPF4 ARHGEF38 EFHC2 INO80 SIPA1L1 ZC3H6 ABCD2 OXR1 SLC39A1 RNF43 BAIAP2 TRABD2B IGF2BP2 ARFGAP3 SETX CCDC198 MANEAL CRTC1 HHIPL1 SAMD8 URM1 IARS1 DEPDC5 ZNF365 SUCLG2 ZNF638 RGS16 TTC4 YIF1B ZNF436 GLUD1 GLIPR1L2 SRXN1 TEX35 CYP1B1 XPNPEP3 CACYBP KLHDC7B LRRC58 NTSR1 ARHGEF3 SLC38A7 KLF7 EMC2 RUNX1T1 PGCKA1 DLX2 CTTN FGF1 STXBP5L MCC SEMA4G TNF ZFTRAF1 PHF12 PPARA UMODL1 PLXNB1 HIPK3 RAB6A ALDH5A1 ERFE ZNF239 TFCP2 TMEM200B ANK1 CCR5 TXLNG DNAJC27 UNKL IL23R BCL2L11 EPB41L1 SZRD1 RASAL2 C21orf91 PIANP MTCH2 RORA XKRX EFR3A SCN11A CHRM3 NPM2 SMG1 CPD PCDH18 CELSR2 OPRK1 NFIX ERBIN RSAD1 GPATCH8 ING5 TRAF3IP2 PIN1 CARD11 PTPRE PLP2 LCMT2 VASP TOR3A SERTAD3 AVPR1A HECTD2 CRISPLD2 AQP10 SOX13 NOTCH2 IGF1R TPCN1 PPP4R4 PRDM16 RAB37 FOXK1 DRD2 DNM1L PGAP4 PATL1 TMEM150C C2CD2L RNF126 TINF2 CHCHD5 TMEM106C ZC3H11D PDHX PEG10 ADARB2 SENP7 ZHX2 AIPL1 PTP4A2 MAP6D1 GOLGA7 SLC18A2 KLF9 TSC1 SEPTIN11 BCKDK RNF138 TBL1XR1 SLC35F1 SERHL2 IKBKE COA4 ZC3HAV1 ZKSCAN8 KDM5C LAPTM5 CTTNBP2NL FSTL4 OSR2 TXNRD1 LRRC14 RAB27B TENT4A ZNF331 IGSF11 EN2 ZKSCAN1 MITF RCAN3 ROR2 DNAJB4 GLDN KLHL23 GIPR KIF26A INTS10 SPATA22 GOLPH3L VPS41 JSRP1 CDC16 ARMC7 DNAL1 ERICH3 RANBP1 AFF3 BOLL PLEKHA8 PARPBP TLL2 ATF3 PTGFRN ARL5A B3GALT2 IL36RN CIPC VWA1 RBM4B CTNNA2 PMVK PHKB LZTS3 DDX3Y ANKH TXN2 PLEKHA7 ICA1L RNF144A NEMP1 POU2AF1 NFATC2IP PCLO SLC7A6 PCDH19 PKNOX2 NF2 PDZD11 CCL8 RBM17 GNG4 CEP350 SEPTIN6 CSAD FGF20 ZNF641 AP2B1 MRAP2 FMOD MEF2C CDK5 CD302 PREX2 ATXN2 RNPEPL1 ELMOD2 ABI2 RHOBTB1 CLEC12B SNAP25 CARD14 PRNP KCTD16 CTDP1 BBX OTC BBS12 HSD17B12 POT1 SIPA1L2 MIX23 CSDC2 NCBP3 MSX2 KDM3B PLPPR4 STARD13 CCDC134 ATP11B SRSF6 CNNM3 PTPRF QTMAN PCBP2 DNAL4 FAM222A CACNA1S LRRC40 ZRANB1 FBLN5 B3GNT9 STRBP HDAC4 SLC7A11 VPS13B PSMG4 TNNI1 DORIP1 ZHX3 PER1 TWF2 ST3GAL1 RYBP LYPLA1 GMPS CUL5 AIF1L XYLT1 VSIR LRCH1 SAP30BP ADAM7 TCF4 CLIC5 NTRK2 ERC1 FGFRL1 DGKH CLCN6 VWC2L SOX8 PHLDA3 EPB41 TEFM CYFIP2 ZBTB8A DTNA SH3TC2 CHIC2 PYGO1 NUAK2 ALOX5AP RNF185 KLHL21 LEFTY1 TOLLIP VPS13D TMPRSS11E ZNF292 TMEM91 ARAF GAB4 TNFSF18 SLC26A1 SEC31B CHRNB4 SLC25A10 PXDC1 PBOV1 TXNDC9 TMEM9 SIRPA SEMA6D CD8A TIMD4 CASQ1 DIO1 NAPG RBM15B FABP1 BAK1 CMTR2 SMARCA4 C5orf24 BRD3 AGK C10orf71 PLLP CYP26B1 MUC20 RADIL ANXA13 CDC25B LIN52 ANKRD13A COL14A1 ERI1 AMOTL2 C1orf226 ALDH8A1 ZNF862 BCAP29 OSBPL2 ANGPT1 GHR GULP1 HNF1A TIAL1 SLC16A3 DOT1L JOSD1 DDIT4L TP53INP1 STAM RAI14 ADCYAP1R1 DOK6 NECAP1 MAP3K21 CPLX3 WWC2 CHURC1-FNTB TAL2 TMEM154 LCTL ARPC2 SRRM4 GNAL HOXD1 SEPTIN4 SLC35B4 FAM53C PLPP3 GPR135 MGRN1 MNT CNOT6L FEZF2 TXNIP CCNJL PIK3CG ZBTB33 MEDAG STUM SRRM3 PFKFB3 DUOXA1 MRE11 UBQLN4 TRIM25 SLC46A2 SLC17A7 KLF6 ZDHHC9 RHBDD1 CRHR2 IL21R NUAK1 TIMM22 CHD6 PIP4K2B TCEA3 ROCK2 CASTOR2 CAMK2B HEXB SCN3A PRRG1 IER3 GPR12 B3GALNT1 C22orf39 OTULIN RNF170 ENG CYP2B6 AARD GPR174 TTC28 NOL6 CLVS1 PAQR4 SLC7A2 H2BC21 SIM2 NAA25 PLXNA1 MSANTD1 UBXN11 STRA6 OPRL1 TAS1R3 KCNH5 SOCS6 TAFA1 RASSF8 SLAMF6 GPD2 TGM4 STAG1 PLAG1 GATAD2A FBXL7 SDR16C5 NCAM1 PTK2 ARHGAP22 SPOUT1 STK32B RIPK4 UCKL1 DLG3 MRPS18B UBE2L3 NMRK1 PAN3 SLC10A2 LCOR TRIM10 PRR12 TSLIG3A CLMP THOC2 PRRT4 FOSL1 DDN INPP5D SEH1L ADGRG6 HIP1 KCNK15 TMEM132C ABHD6 COMMD3-BMI1 DELE1 ZNF148 EIF2S1 BBLN RAB3C IDE ZBTB42 LDLRAD4 SYNPO2 CALML4 TRIM32 KATNB1 CADM1 DOCK6 MRPS23 TOX HRK MYO5A NRIP2 DDAH1 DSTN ATP6V1A ACSL6 DNAAF9 RIMS3 SRM MIEF1 CADM2 AKAP7 ADGRD1 MTFMT OTX2 POM121 SV2A TRIM11 GSK3B TM9SF2 CLASP2 TP53INP2 RCAN2 PPIP5K1 RAB9B WIPF1 WNT5A LNPEP PXK URI1 TEAD1 NUDCD2 GABRB2 SH2B3 STXBP6 MID1 C1orf50 VWC2 MAPT SIDT2 ATP1A2 TYRP1 LDLRAD1 DIPK1A RPA1 PTTG1IP MAX MAP2K3 FBXO41 EHD1 RBM27 NUDT18 MTCL1 ZSCAN2 SLC2A2 IL1RAPL1 APH1B GOLGA7B PLN SLC7A14 RAB8A WIPF3 SLC46A1 TIPARP FOXD4L1 ATG2B TOX4 LAMA3 VCP KCNE1 STARD4 MACF1 SLC5A12 EPHA8 FAF1 ATG13 PALS1 ZBTB21 DDB2 ESRRG TBL1X HHIP CADM4 C6orf132 KCNJ2 FBXO46 CAPN5 OSBPL9 NR2E1 WNK2 GRK6 CTDSPL2 SNX1 TMEM59 DACH1 BRWD1 ARPC3 OXNAD1 PPT1 PHF8 SACK1F STOX2 ZNF791 TRPV3 CCBE1 STRADA RGS12 ARHGAP4 ATXN7L1 TRIM50 SRPK1 PLIN1 NIPBL WDR81 CST9 GTF3C5 GXYLT1 YAE1 BCLAF3 MIDN AHDC1 DPY19L1 HCFC1R1 MGAT1 RIF1 CCNI2 GRAMD4 CPSF7 PRMT7 KIF13A ENDOV EXT1 ARHGEF39 NDST2 PXMP2 PDE7B PWWP2A GCNT4 HSPBAP1 PTRHD1 TBL3 CDH11 NCKAP1 ALDH1A3 IGF2 PLEKHF2 PPARD CDHR3 MLLT3 KCNA5 TXNRD3 MB21D2 SLC8B1 PLA2G4B AMMECR1 TMEM245 LDLRAP1 OIP5 FADS1 RTF1 TEAD3 MED19 MBTPS2 E2F5 NPFFR2 L2HGDH SHPK SGTA PABPC1L2A ADAM17 PDZD4 FHIP2A TRIM67 ZNF318 PLEKHM1 PHKA1 CDCA4 C19orf12 PRR11 HOXD12 ZSCAN20 PPL CTNND2 RWDD2A STAT1 SLC24A4 MLXIPL DMKN FBXL17 MEA1 SLC39A9 SESN3 ARC KLHDC10 PIGG SAMD7 CASP3 R3HDML KPNA3 PCGF3 AKT1S1 RAB31 SEPTIN3 MKLN1 MXD1 JARID2 ALDH6A1 CXCR1 ARRB2 CA13 SHISA4 GPR161 SNX31 NOP9 CIITA HPCAL4 SYS1 SLC1A3 TNRC6B PTCH1 PHPT1 PPCS LPP LRIG2 CALCOCO1 PLEKHS1 DCAF12L2 ZNF24 SLC5A3 SSBP2 PRPF40A EEF1AKMT3 FNIP2 TUSC2 USP43 LRP3 SYNJ1 SEMA3A SMIM15 ZNF341 CELF6 WDR33 AP1M2 YTHDC2 LPIN2 TBC1D24 ADAMTS17 ARFGEF2 VPS26B ZMIZ1 COL4A4 BCL2 ING1 NAV2 CCDC186 DNAJC5 TRPS1 NUDT4 LRRC28 CACNG3 TMEM98 THRAP3 RERE ISM2 BRPF3 KRT8 APPBP2 AREL1 SOWAHD TMEM156 GFRA1 LYRM9 ARPC5 PLXNB2 MTA3 FA2H MAN1A2 ABR MAP7 KCTD13 GRID1 SLC39A11 POLDIP2 AGL SETBP1 SEZ6L2 CRYGS EBF1 NTRK1 YWHAH ANKRD44 ITGA7 CTNNBIP1 SLC35H1 BBS10 SURF4 SC5D DISC1 DNAJC3 VEZF1 VPS11 ESYT3 BTBD9 GRK3 ZER1 GOT2 SLC35B1 CIRSR ZNF385A PRXL2B SMR3B APBA2 UBR7 UBALD2 CRTAC1 TNFRSF8 FBXO42 SSH1 DIPK1C TEKT1 PPP1R14C NT5DC3 CALCRL MXI1 PRR18 USP49 PML ASCC2 SMG7 TMCC3 ARLN TXNDC8 NHLH1 SOX9 ACVR2A PDAP1 LMO2 NSUN4 FITM2 CRAMP1 LRRC8D CRIM1 ELOVL3 ENDOD1 PRDM15 KMT2A SIX1 SIN3A IKZF1 RIMS4 CRKL ERCC4 CMTM4 GSPT1 GATB PPM1A ACP5 VCL MAN1C1 NATD1 PTDSS1 WDR5B PIGK FAM228B ABLIM1 UNC5C SGSM1 SPEG NPFFR1 DCANP1 BCLAF1 NFAT5 DNASE2 GPR75 CIZ1 OPCML ADGRL3 KLF12 EDF1 MIEF2 SNAP29 DPY19L4 SMURF1 PBRM1 SDC3 RAB22A LIN28B ACBD3 SORD GID4 SWSAP1 CCT3 H6PD TCF7L1 ELOA HOXD3 ABCF3 PRKD1 BNIP3L CD84 CCDC85A LMAN1 RPS6KA5 VANGL1 SNX21 IMPA1 NAPEPLD TIGD5 SYNM HIPK1 KMT5B RELA RAB40B CERS6 PLXNC1 ANKRD13B DMXL2 MAP3K7 MRPL45 FZD5 CALN1 PPIG MLX NAA30 CBFA2T3 OVOL1 B4GALT6 TBC1D30 IQGAP3 MGAT5B SLC15A3 RSPH3 HMOX1 PDIK1L KCNAB1 SCYL2 ABRA CLDN16 NPR1 LRRC18 HPGD WWC1 TMEM218 FGF5 USP6NL GTF3C4 KDM4A CYGB RDH12 CLDN12 SDAD1 AMFR PUM1 SMIM30 CCDC85C CYP8B1 GREM1 AFF2 RASEF IER5L DCUN1D4 PCDH11X LGALS8 MYO9A NKX6-3 MAPK6 FOXC1 MEOX1 PPM1L APOA4 USP47 TOM1 CHRNA7 ESR1 IL20RB NHLRC3 EXTL1 CEP170B USP10 ST8SIA4 TRIM71 CCNA1 INAFM1 GADL1 TUBB4A INPP4B YARS2 FBH1 ARHGAP32 BAZ1B ALDH1A1 SGK1 UNC5D ACRBP AGO1 RAB11A CHCHD3 GDNF RAPGEF4 FCAMR GRAPL PRKACB COL8A2 LSM11 CD59 HAPLN4 DAP HDAC5 AVPI1 ATP11A HDDC2 KCNH2 PLEKHG3 CRACDL GNAT1 FUT9 NSMF PLBD2 DENND6A MPZL2 GYPA UBE3B SPRING1 ELF2 CEMP1 LHX1 RPS19BP1 SLC4A10 SSH2 SYNJ2BP MBLAC2 BEND6 GPHN SPRYD7 SERTAD4 UBQLN2 IWS1 CCAR2 PLD5 AGO4 ZCCHC14 KLHL18 NTAQ1 ZNF226 ZFP36L1 MRTO4 RCC1L HDDC3 LRRC14B CSRNP1 GNS ADAMTSL3 PRKCE VPS53 KNOP1 STXBP4 E2F7 ACP7 ARRDC4 KANK4 GRM4 PDK3 CPSF2 CASP9 PDE4A TNFSF15 FADD EIF3J TMED10 EDA2R LETMD1 NID1 EFCAB11 IL5RA TMEM179B SV2C MAP3K11 ERBB3 KPNA6 CCDC117 SSTR2 PSME3IP1 REG4 PCNX1 RNF38 MVB12B PNMA3 KRTAP4-11 DCBLD2 YBX3 PHF21A ATP2B4 ZNF629 FNDC3B L3MBTL3 C1QTNF8 FCN1 RAB3GAP1 AIP NAT14 LSMEM2 MIMS2 KSR2 ZNF536 LTN1 SON TMEM97 OAF TRIB1 SLC10A4 DOCK9 DLG2 CACUL1 COL1A1 TMEM184A MPZL1 GNG2 SOX4 HOXC8 GALNT14 MESD SORBS2 HMGA1 DDIAS ARPP19 BACH1 CLCN3 DDTL ST6GAL2 SYT7 HOXB9 RELL2 ZRANB2 ZNF746 RASSF9 PUS7L DIO2 FUT1 ANK2 CETN1 HIF1A ADAM12 DHDDS APC2 FAM227B ZSCAN21 CBX4 METAP1D GRIN2A IQSEC1 GIT1 PPFIBP1 SPRED1 RSAD2 CHLSN IPMK SLC49A3 TRIM44 LRRC46 C2CD3 FOXD4L3 MOCS1 RNF19A UCHL5 GPR50 E2F1 ZNF605 UMAD1 IGFBP2 TRPV1 OBSCN C6orf141 SLC38A1 RAB40C MON2 GRHPR FOXL2NB ZNF106 STAU2 OPTN FHL5 CHM TUBA8 CYBB RIBC1 SLC25A37 CDC5L RAB1A WSB1 FMNL3 NOVA1 KIAA1755 TSPO2 C12orf43 ADCY6 MAPK10 RCAN1 GABRB1 DIP2A NDFIP1 CREB3L2 CIAPIN1 ANAPC10 TMEM81 PPP2R5B CEACAM1 DCHS1 TPH1 FHOD1 ZBTB40 MYRIP RB1CC1 SS18 IFT70A ASXL2 LRRTM2 EDA LEPROT UBE3D SUSD1 ASCC3 SALL4 CEP41 GLG1 LRRC31 PTCD1 NFKBIB CA5B NEU3 NIPA1 PPIC NDC1 RPA2 TBC1D16 ERBB4 RAC1 FZD10 CACNA2D1 ANXA4 TIMM8B BICD1 HMBOX1 PNISR PPM1F CXCL13 TRAF7 ST6GALNAC4 KLF11 OXTR PNMA5 STX3 FOCAD TAF2 PHB2 CXCR5 PITPNC1 ENTR1 GSTO2 PDGFRB PRDM2 CHERP ACTMAP IL22RA2 CHST10 GLCCI1 PLSCR4 ZBTB43 NKD1 RPS6KA1 CCR4 MARCHF6 SEC61A2 ASAP3 TUBB3 CLVS2 PSMF1 H1-0 AEBP2 LRRC27 TNFSF4 C1orf35 SRL PAX5 CTTNBP2 GSTM5 ST7L VIM PRKAA2 RTTN B3GALT5 RASL12 USP12 RBM10 AMIGO1 TMOD2 KIF21B BSND CGRRF1 IL6ST SLC26A9 MYO1C BBOF1 NKX2-1 NF1 JMJD8 C9orf40 DVL2 GK5 ZNF207 ENTPD5 ZFP69B C1orf21 GJB2 LUZP1 SRSF11 ARRB1 FRMPD4 ARHGAP6 RORC CBLN1 FYCO1 IRAG1 SPIN1 NINJ1 SLC2A10 C16orf89 B3GLCT NRG1 HS6ST1 TMEM186 RIC3 CDK6 SOX5 SLC30A8 DYNC2H1 FBRSL1 GDF11 DMRTA1 STOML3 KNDC1 FAM107B ARL5B SH3GL2 PRRG3 SFXN1 WHAMM PATZ1 PFKFB2 SNX11 ULK2 AFAP1L1 FIG4 UBE2U SUFU UBE2I CYB561A3 DYRK2 SPRN PARP8 FOSL2 MKNK2 SH3PXD2B EDC4 CD5 CBX2 PBX1 AMOT DUSP16 IGSF6 AKAP5 MCUR1 CLSTN2 UBP1 NUB1 NEK3 TMCO1 MEGF11 GPR68 GCA FOXD3 NRBP2 AGFG2 CCDC74A RARA TOMM40L STAC HEMK1 TMTC4 SP140L SIK3 TCEAL4 ADAMTSL2 PCK1 SELENOF NHEJ1 SYNPO SLC26A2 UBXN2B CCDC88A KIAA0040 UBE2T DMBX1 DGCR2 CDK17 FMO2 MICU1 BMP3 PPP4R1 RTN4RL2 TTYH1 MAPK14 CARD10 EPAS1 PXYLP1 COG8 CNTN5 TGOLN2 PPARGC1B MIDEAS POU2F1 RAB11FIP3 CCND1 RGMA ISX BCAN C1orf115 NFYC CPSF4 SYNC RHOC VWA3A TGIF1 DBNL SNTB2 TCEAL5 AAR2 CRYZ GNA12 EFHD2 KBTBD11 KIF20A SYT8 PACC1 YPEL2 MTCL3 PIK3CA FOXP1 NHLH2 SLC6A14 F5 HECA SLITRK2 TPP1 ARRDC3 ABI3BP RAB8B THEMIS2 ATG7 TLCD2 CLDN1 CELF2 NNAT RAG1 SHISAL1 SLC22A23 TBC1D4 ASIC4 DACT3 SGSM2 TEX261 USP39 LY75-CD302 CUL2 ANKRD10 NEURL1 ACKR2 XPO6 XPNPEP2 TRIM62 SCN1A NMT1 TMEM252 NUP88 INKA2 PA2G4 XYLT2 TTF2 AHCYL2 PDE10A RAB42 MYO16 FOXD4L6 MATCAP2 CTSH CC2D2B C16orf46 GADD45G CNIH1 LIMK1 PHIP B4GALT4 MBNL1 AKT3 CDK12 WNT2B GARIN1B PODXL BMI1 AR TTC14 ABRAXAS2 SMG9 PSD2 PPM1H ZNF276 AIFM2 MAMDC4 PDF XRCC5 PIAS1 ADAMTS2
